Gene lists read by software from the paper's tables and supplementary files (Rummagene). Names were converted to human gene symbols, whatever the organism studied; row order is not kept.

Genes (1): TP63
Column: MGG3-7-e704.nxml--Phenotype_Syndrome
Caption: and cleft lip with or without cleft palate (Maas, de Jong, Buss, & Hennekam, **1**)  The summary of phenotypes of TP63‐related disordersHypohidrosisEEC3AECRHSLMSADULTSHFM4OFC8

Paper: PMC6565570
